Paper: PMC3823409
Source: Rummagene, which extracts columns of genes from supplementary tables. Genes are given as human symbols even where the study used another organism, and not in the table's order.

Column: jcmm0013-0936.nxml--Gene
Caption: The results from the microarray mRNA expression profiling are summarized in **Table 2**  Microarray results, GERD patients off PPI compared to healthy controlsGenes with functions in cytoskeletal rearrangements and cellular motilityARF6ARFGEF1MTPNNCKAP1PLD1PPFIBP1RPS6KB1LOC729334LOC731896SLC39A6TUBGCP3WASF2WASF4LOC647909ZNF655Genes with functions in cell–cell contactsBRMS1LMPP7MYCBP2PVRL4SPHK2DBPGenes with generic functions in epithelial restitutionADSSCSNK1A1MAML3Genes with anti-apoptotic functionsAKAP1ETFDHPPIDMCL1RBMS1209868_s_atTANK207616_s_atGenes with anti-proliferative functionsDDX3XIRF6KPNB1208974_x_at213507_s_atRPL29200823_x_atGenes with functions protective against oxidative stressALDH4A1ALDH7A1FAHD1HAGHGenes with aspecific or unknown functionsAGTPBP1ASNSD1ATP5LUBE4A208746_x_atATP8B1ATRXLOC728849C10orf119C12orf29C14orf2CCDC47CDV3COPACTSBDBTEIF3JEIF4A2ELF1FASTKD5UBOX5GNG5CTBSGNL3LKIAA0256LOC400506MOV10NIPBLPDE4DIPLOC727942PITPNAPRPF39PURBRETSATRNF10RNMTL1RPELOC649755RPL30SNORA72RPL37ARPS13SN0RD14ASN0RD14BRPS18RP5-1033B10.18RPS24RTF1SAMD8SAPS3SART3SH3RF2SLAIN2SMARCAD1TCF25TIMM8BTTF1USP24ZFYVE16ZKSCAN1ZNF33AAK096729AK092090BC015866
Genes (85): FAHD1, RPE, CCDC47, GNG5, MAML3, AKAP1, ELF1, ZNF655, DBT, ARF6, SAMD8, SH3RF2, DBP, AGTPBP1, MPP7, PLD1, HAGH, NCKAP1, ZKSCAN1, MTPN, RPL37A, PRPF39, MRM3, RTF1, PURB, PITPNA, WASF2, PPFIBP1, PDE4DIP, MYCBP2, CSNK1A1, RNF10, CTBS, RPL29, UBE4A, DDX3X, CDV3, ATP8B1, ARFGEF1, ASNSD1, ADSS2, RLIG1, RPS18, ALDH7A1, RPS6KB1, MCL1, MOV10, RPS24, SLAIN2, SMARCAD1, NECTIN4, ATP5MJ, TUBGCP3, TTF1, SLC39A6, TIMM8B, SART3, ZNF33A, RPL30, EIF4A2, USP24, KPNB1, RETSAT, PPID, ETFDH, RPS13, FASTKD5, IRF6, SPHK2, TCF25, EIF3J, MCMBP, NIPBL, ZFYVE16, CTSB, UBOX5, PPP6R3, RBMS1, GNL3L, TANK, COPA, ATRX, BRMS1L, ALDH4A1, ATP5MG
